Paper: PMC9177500
Source: Rummagene, which extracts columns of genes from supplementary tables. Genes are given as human symbols even where the study used another organism, and not in the table's order.

Column: 439_2021_2385_MOESM5_ESM.xlsx-Sheet3-Biomarker
Caption: Supplementary Table 5: Drugs and regimens for which the 10 analyzed genes impact the clinical pharmacology, efficacy or safety. Information obtained from https://www.fda.gov/drugs/science-and-research-drugs/table-pharmacogenomic-biomarkers-drug-labeling [Accessed 08.08.2021] (XLSX 13 KB)
Genes (9): CFTR, CYP2C19, CYP2D6, DPYD, G6PD, HLA-A, HLA-B, NUDT15, TPMT
